Gene lists read by software from the paper's tables and supplementary files (Rummagene). Names were converted to human gene symbols, whatever the organism studied; row order is not kept.

Genes (26): ABCB1 ADH1A ADH1B ADH1C ADRB2 AHR COMT CYP2A6 CYP2B6 CYP2C19 CYP3A4 DRD2 GSTP1 HMGCR KCNH2 KCNJ11 MTHFR NR1I2 P2RY12 PTGS2 SCN5A SLC19A1 SULT1A1 TPMT VDR VKORC1
Column: medscimonit-21-3769.nxml--Genes
Caption: the most significantly different locus between the Miao ethnic group and the other populations (**Table 2**)  Significant variants in Miao compared to the twelve populations determined by Chi-square testASWADRB2ABCB1SLC19A1TPMTVDRADH1BGSTP1DRD2MTHFRSCN5APTGS2P2RY12AHRCYP2A6CYP2B6SULT1A1KCNH2NR1I2HMGCRUGT2ACYP2C19COMTCYP3A4KCNJ11ADH1CADH1AVKORC1

Paper: PMC4672675
